Paper: PMC8280750
Gene lists read by software from the paper's tables and supplementary files (Rummagene). Names were converted to human gene symbols, whatever the organism studied; row order is not kept.

Column: fgene-12-689892.nxml--Target_region
Genes (6): ATM, FAS, SMN1, MST1R, WT1, NF1
